Paper: PMC7299583
Source: Rummagene, which extracts columns of genes from supplementary tables. Genes are given as human symbols even where the study used another organism, and not in the table's order.

Column: rbccv-35-03-0299.nxml--Abbreviations_acronyms_symbols
Caption: SKACDGDARDEYHZAAKKFUME
Genes (6): HSD11B1, CRP, NLRP6, NDUFB6, ARCN1, BEST1

Column: rbccv-35-03-0299.nxml--Author_s_roles_responsibilities
Caption: SKACDGDARDEYHZAAKKFUME
Genes (6): ACD, DKK1, PAEP, MMP12, ADI1, STK36
